Gene lists read by software from the paper's tables and supplementary files (Rummagene). Names were converted to human gene symbols, whatever the organism studied; row order is not kept.

Genes (9): PMAIP1 GAPDH BCL2 GADD45B DDIT3 GADD45A ATF3 ERCC1 BRCA1
Column: v1.xml--Target

Paper: PMC13700485
